Source: Rummagene, which extracts columns of genes from supplementary tables. Genes are given as human symbols even where the study used another organism, and not in the table's order.

Genes (8): CRP CXCL8 IL10 IL17A IL2 IL22 IL4 IL6
Column: CTS-11-4-s001.xls-Sheet1-Species
Caption: Supplementary Material  Click here for additional data file

Paper: PMC5759729
